Paper: PMC10523463 (part 2 of 2)
Source: Rummagene, which extracts columns of genes from supplementary tables. Genes are given as human symbols even where the study used another organism, and not in the table's order.

Column: pnas.2305756120.sd02.xlsx-Signficantly_dysregulated-Unnamed_8
Caption: Dataset S02 (XLSX)  Click here for additional data file
Genes (1265): A2M AAMDC AARSD1 AASS ABCB1 ABHD14B ABHD5 ABL1 ABLIM1 ABR ACACA ACADVL ACAP2 ACAT2 ACLY ACOT13 ACOX1 ACOX3 ACSL4 ACSS2 ACYP2 ADA ADARB1 ADCY9 ADGRG1 ADIRF ADO AFAP1 AFDN AFTPH AGL AGTRAP AHNAK2 AHRR AJUBA AKAP12 AKAP8 AKR1B1 AKR1C2 AKT1 ALDH1A2 ALDH1A3 ALDH1B1 ALDH1L2 ALDH3A1 ALDH5A1 ALDH9A1 ALDOC AMACR ANGEL2 ANK3 ANKFY1 ANKRD13A ANPEP ANXA10 ANXA11 ANXA3 ANXA6 ANXA8 AP1B1 AP1S1 AP3D1 AP3M1 APBB1 APEH API5 APOL2 APRT APTX ARAF ARF5 ARHGAP1 ARHGAP12 ARHGAP17 ARHGAP23 ARHGAP42 ARHGEF1 ARHGEF16 ARHGEF18 ARHGEF40 ARMC9 ARPC5 ARRDC1 ASAH1 ASCC1 ASF1A ASF1B ASL ASMTL ASPM ASXL1 ATF3 ATP6V0D1 ATP6V1A ATP7A ATPAF1 ATXN10 AURKA BAD BAG3 BAIAP2 BAIAP2L1 BARD1 BCAR3 BCKDHB BCL3 BEGAIN BLM BLVRA BMP1 BPNT2 BRCC3 BRD3 BRD4 BRD9 BRF1 BRIP1 BTAF1 BUB1 BZW1 C19orf53 C1orf198 C4A C7orf25 C8orf33 CA2 CAB39 CABLES1 CALD1 CAMK1 CAMK1D CAMK4 CAMKK1 CAP2 CAPN1 CAPZA1 CARD6 CARM1 CARS1 CASK CASKIN2 CASP2 CASP4 CASP8 CASP9 CAST CAV1 CAVIN1 CBR3 CBX2 CCAR2 CCDC102A CCDC25 CCDC43 CCDC50 CCDC85C CCN1 CCN2 CCNB1 CCNB2 CD109 CDAN1 CDC42EP1 CDC42EP2 CDC6 CDCA7L CDH2 CDK1 CDK3 CDK6 CDKN2C CDR2 CDR2L CELF1 CENPB CENPC CENPM CEP41 CEP44 CFL2 CGA CGN CHD1 CHID1 CHML CHMP1A CHMP1B CHMP7 CHN1 CLIC3 CLIP2 CLK1 CLN5 CLP1 CLU CLYBL CMSS1 CNDP2 CNN1 CNN2 CNN3 CNOT1 CNOT12 CNOT7 COASY COBL COBLL1 COG1 COG2 COG4 COG6 COL1A1 COLGALT1 COMMD9 COPS7A CORO1B CORO2A COTL1 COX6A1 CPM CPOX CRACD CRELD2 CRIP1 CRLF3 CROCC CRTAP CRYAB CRYZL1 CSDC2 CSRP2 CTIF CTNNAL1 CTNNB1 CTNNBL1 CTSC CTSZ CTU1 CUEDC1 CUX1 CWC22 CYCS CYFIP2 CYTH1 CYTH3 DAB2 DAG1 DCK DCLK1 DCLK2 DCTN3 DCTN5 DCTN6 DCXR DDAH1 DDB2 DDX17 DDX18 DDX21 DDX24 DDX31 DDX39A DDX41 DDX47 DDX54 DDX56 DEK DENND4C DENND5B DEPDC7 DGKA DGKH DHPS DHRS1 DHRS4 DHX32 DHX9 DIAPH2 DIAPH3 DIMT1 DIP2B DIS3L2 DKC1 DLG5 DMBT1 DMD DNAJA4 DNAJB2 DNAJB4 DNAJC13 DNM1 DOCK10 DOCK4 DOCK5 DOHH DONSON DPH1 DPH5 DPP9 DPYD DPYSL2 DST DSTYK DTWD1 DUSP12 DUSP14 DUSP23 DUSP3 DVL2 DYNC1H1 DYNC1I2 DYNC1LI2 DYNC2LI1 DYNLRB1 ECD ECE1 ECE2 ECHDC1 EDC4 EDIL3 EEF1D EFHD2 EFNA5 EGLN1 EHD1 EHD2 EHHADH ELL2 ELOA ELP2 ELP5 EMC9 EMSY ENOSF1 EPB41 EPB41L1 EPDR1 EPHA5 EPHA7 EPPK1 EPS8 ERCC6L ERH ERI1 ERO1A ESPL1 EVPL EXOC5 EXOC6 EXOC6B EXOSC3 EXOSC5 EXOSC8 EYA3 F3 FAAP100 FABP3 FAIM FAM114A1 FAM117B FAM120C FAM133A FAM177A1 FAM32A FAM91A1 FANCI FARP1 FARSB FAT1 FBL FBLIM1 FBXO4 FCF1 FDFT1 FDPS FDXR FECH FGD4 FHIT FIGNL1 FKBP5 FLII FLNB FMNL1 FMNL2 FN1 FN3K FN3KRP FNBP1 FNBP1L FOCAD FOLR1 FOXK1 FRMPD1 FRYL FSTL1 FSTL4 FTO FXR2 FYCO1 G6PD GAA GALT GBE1 GBF1 GBP1 GBP2 GCLC GCN1 GDPGP1 GEMIN5 GET3 GGA3 GGH GGT1 GIPC1 GLIPR2 GLMN GLUD1 GLUL GMEB2 GMPPA GMPPB GNB1L GNB4 GNB5 GNE GNL2 GNL3L GNS GOLIM4 GOLPH3L GOT1 GPI GPN2 GPRIN1 GPX1 GRB2 GSDME GSE1 GSK3A GSN GSS GSTK1 GSTZ1 GTF2IRD1 GTF3C1 GTPBP8 GUK1 H6PD HABP4 HAGH HBA1 HBD HDAC3 HDGFL3 HDHD2 HDIP1 HEATR1 HEATR5A HEATR6 HEBP1 HELLS HELZ HERC1 HERC4 HEXB HIF1AN HINT3 HK2 HLA-DRA HLA-DRB1 HLTF HMCES HMOX1 HNMT HNRNPUL1 HOOK1 HPCAL1 HPD HPDL HSBP1 HSDL1 HSDL2 HSPA12A HSPA1L HSPA2 HSPB8 HTATSF1 HTRA1 HUS1 HUWE1 ICE1 ID3 IDH2 IFI16 IFRD1 IFT122 IFT81 IGF2BP3 IGFBP7 IK IKBKB IL18 ILRUN IMP3 IMP4 INA INTS10 INTS3 INTS4 IPO11 IPO8 IPO9 IQGAP1 IQGAP3 IRF2BPL IRS2 ISG15 ISOC1 ITGA11 ITGA2 ITGB4 ITIH2 ITPRID2 ITSN1 JAK1 JMJD6 JUNB JUND JUP KANK1 KANK2 KAT8 KATNAL1 KBTBD4 KBTBD7 KCTD10 KCTD12 KCTD15 KCTD5 KCTD9 KDM1A KDM5C KIAA1671 KIF13A KIF1C KIF21A KIF2C KIFAP3 KLC1 KLF5 KLHL13 KLHL18 KLHL21 KMT2B KNTC1 KSR1 KYNU L3MBTL3 LAMB1 LAMC1 LARS1 LAS1L LASP1 LCMT2 LDLR LIMA1 LIMCH1 LIN54 LLGL1 LMCD1 LONP2 LOX LOXL2 LPL LPP LRBA LRPAP1 LRRC15 LRRC42 LRSAM1 LSM6 LSS LTA4H LTN1 LTV1 LXN LYAR LYN LYPLA1 MACROH2A2 MAEA MAFF MAFG MAFK MAK MALT1 MAN2B1 MAOB MAP1A MAP1B MAP1LC3B2 MAP2 MAP3K2 MAP4K5 MAP7 MAPDA MAPK3 MAPK7 MBLAC2 MCC MCCC1 MCMBP MCRIP1 ME1 ME2 ME3 MED15 MED16 MED24 MED6 MED8 MEIS1 MET METTL2B MFN1 MGLL MIB1 MICAL1 MICALL1 MID1 MIEF1 MIF4GD MINDY3 MISP MKNK1 MLF2 MLH1 MLKL MMAB MOCOS MON2 MPDZ MPRIP MRE11 MRM1 MRPS11 MRTFA MRTFB MSLN MTA3 MTCL2 MTHFS MTRR MTSS2 MUC16 MVD MVK MYCBP2 MYH10 MYH14 MYL6 MYL9 MYO10 MYO1B MYO1C MYO1E MYO5A MYO9B MYPN NAA15 NAGLU NAMPT NAPG NAPRT NASP NAXD NBN NBR1 NCAPD2 NCDN NCKAP5L NCKIPSD NCOA7 NDC80 NDUFA7 NDUFAF2 NDUFAF5 NDUFAF7 NDUFB1 NDUFS4 NECAP1 NECAP2 NEDD4 NEK9 NELFCD NES NEXN NF1 NFIB NFIX NFKB2 NFX1 NGDN NGRN NHS NIBAN1 NIBAN2 NID1 NIP7 NIPBL NIPSNAP1 NIT1 NKAP NKRF NMI NOC2L NOC4L NOP9 NOSIP NOTCH2 NPEPL1 NPEPPS NPLOC4 NPM3 NPR1 NPTX1 NQO1 NR2F2 NR4A1 NSD3 NSF NSMCE4A NSMF NT5C NT5C2 NT5E NTHL1 NUDT16 NUDT16L1 NUDT19 NUDT3 NUP155 NXN OARD1 OAS3 OBSL1 ODC1 OGA OGFOD2 OPLAH OPTN OSBP2 OSGEPL1 OSTF1 OVCA2 OXSM P3H2 PAFAH1B1 PAFAH2 PAIP1 PALLD PALMD PALS1 PAM PAPOLA PAPSS2 PARG PARP10 PARP12 PARP4 PARVA PCBD1 PCBD2 PCDH7 PCYT1A PCYT2 PDCD11 PDE3A PDE8B PDIA3 PDK1 PDK2 PDLIM5 PDLIM7 PDP1 PDPK1 PDS5A PDXK PDZD11 PEA15 PEAK1 PECR PEG10 PEPD PFAS PFDN6 PGK2 PGM2L1 PGP PHC2 PHF2 PHF6 PHF8 PHKG2 PHLDB1 PIP5K1C PIR PITPNA PITPNC1 PITPNM1 PLA2G4A PLA2G4B PLCB1 PLCD3 PLEK2 PLEKHA1 PLEKHA5 PLEKHH2 PLIN2 PLIN3 PLOD1 PLP2 PLS1 PLXND1 POGLUT2 POLA1 POLD1 POLE POLR1A POLR1B POLR1E POLR1F POLR3B POP7 PPIE PPL PPM1D PPME1 PPOX PPP1R12A PPP1R13L PPP1R9A PPP2R5C PPP4R1 PPP4R3C PRCP PREP PREPL PRKAB2 PRKACA PRKACB PRKAR1A PRKAR1B PRMT2IP PROSER2 PRPF38B PRPF39 PRPSAP2 PRR11 PRR5L PRSS23 PRUNE2 PSMB10 PSMB8 PSMB9 PSMC3IP PSTPIP2 PTER PTGS1 PTK7 PTPRF PTRH1 PTS PUF60 PUM3 PUS1 PUS7 PXK PXN PYCARD PYROXD1 PZP QPRT R3HCC1 RAB3GAP2 RAB4A RABGAP1 RABGEF1 RABGGTA RAD50 RAET1G RAI14 RALGAPB RANBP2 RAPH1 RASA1 RBM25 RBM47 RCL1 RCN3 RDH13 RDH14 RDX RELCH RFTN1 RGS3 RICTOR RIF1 RIN1 RIOK1 RIOK2 RIOX2 RMC1 RMI1 RMND5A RNASEL RND3 RNF213 ROCK2 RPL22L1 RPL31 RPL35A RPL36AL RPP14 RPP25 RPP30 RPRD1B RPS6KA4 RRAGB RREB1 RRN3 RRP1B RRS1 RSBN1 RSU1 RXRA RYBP S100A10 S100P SAFB SAMD11 SAMHD1 SASH1 SBF1 SBNO2 SCAMP1 SCPEP1 SCRN2 SCRN3 SDC1 SDC2 SDCBP SEC14L1 SEC14L2 SEC24C SEC31A SECISBP2L SEH1L SELENBP1 SEMA3B SEMA4B SEPTIN6 SEPTIN9 SERPINB1 SERPINB3 SERPINB5 SERPINB6 SERPINE2 SERPINI1 SESTD1 SETD7 SH3BP5 SH3BP5L SH3GL2 SH3GLB2 SH3KBP1 SH3PXD2B SH3RF1 SHCBP1 SHMT1 SHOC2 SHPK SIAE SIL1 SIPA1L1 SIRPA SKIC2 SLC12A7 SLC38A2 SLC44A1 SLC5A6 SLFN5 SMAP1 SMARCA2 SMARCA4 SMARCC1 SMARCC2 SMC5 SMCHD1 SMG1 SMG5 SMPDL3A SMTN SMU1 SNCA SNCG SNX12 SNX17 SNX24 SNX4 SNX7 SNX9 SORBS3 SOS1 SOWAHC SPAG1 SPAG5 SPAG9 SPART SPATA20 SPECC1 SPECC1L SPEG SPG21 SPHK1 SPIN1 SPPL2A SPRYD3 SPTAN1 SPTBN1 SPTBN2 SPTBN4 SQSTM1 SRA1 SRCAP SRGAP2 SRM SRP9 SRSF5 SRXN1 SSBP2 STAC2 STAMBPL1 STAT1 STAT2 STAT3 STAT5B STAT6 STC2 STEEP1 STK32C STK38 STK38L STOM STON2 STRIP1 STX17 STXBP1 STXBP2 STXBP5 SULT1A3 SUPT6H SVIL SYNCRIP SYNGR2 SYNJ1 SYNM SYNPO2 SYPL1 SYTL4 TACSTD2 TADA3 TAF15 TAF6L TAGLN TANC1 TANGO6 TARBP1 TAX1BP1 TAX1BP3 TBC1D17 TBC1D24 TBC1D2B TBC1D4 TBC1D9B TBCD TBCE TCAF1 TCERG1 TCF19 TCF25 TCOF1 TCP11L1 TDRD7 TENT4B TERF2IP TESC TEX10 TEX30 TFAP4 TFCP2 TGFB1 TGFB1I1 TGFBI TGM2 THAP12 THBS1 THEM4 THOC5 TIMP1 TIMP2 TJP2 TLN1 TMEM11 TMEM63A TMOD1 TMOD2 TNC TNFAIP2 TNFAIP8 TNK1 TNPO3 TNS3 TOM1L1 TOM1L2 TOP1 TOP2A TOP3A TOPBP1 TOR3A TP53I3 TPBG TPD52 TPM1 TPMT TPPP3 TRAF2 TRAFD1 TRAPPC6B TRAPPC8 TRAPPC9 TREX1 TRIM14 TRIM16 TRIM21 TRIM24 TRIM25 TRIM28 TRIM29 TRIM47 TRIM5 TRIOBP TRPS1 TRRAP TSC2 TSC22D2 TSC22D3 TSEN15 TSEN54 TSHZ2 TTC27 TTC39C TTI2 TTN TUB TUBD1 TUBGCP3 TUFT1 TXNDC5 TXNL1 TXNL4A TXNRD1 TYMS TYRO3 UACA UAP1L1 UBA2 UBAP2 UBE2D4 UBE2E2 UBE2H UBE2M UBE2O UBE2R2 UBE2S UBE4B UBR1 UBR5 UEVLD UFD1 UFL1 UHRF1 UNC13D UPF1 URGCP USP24 USP28 USP32 USP39 USP48 USP7 USP9X UTP14A UTP15 UTP23 UTP25 UTP6 UTRN UXT VAC14 VASN VAT1 VCL VIRMA VMA22 VPS11 VPS13C VPS18 VPS25 VPS36 VPS39 VPS45 VPS4B VPS8 VRK1 VTN WASHC2C WASHC4 WBP2 WDR11 WDR3 WDR6 WDR74 WIZ WRN WWC1 WWC2 XPO5 XPO7 XRN2 YEATS4 YOD1 YWHAB ZBED1 ZBTB3 ZBTB33 ZBTB35 ZFC3H1 ZFHX3 ZFP91 ZFYVE28 ZMIZ1 ZMYND11 ZNF185 ZNF217 ZNF451 ZNF462 ZNF644 ZNF706 ZNF740 ZWILCH ZYX ZZEF1

Column: pnas.2305756120.sd02.xlsx-Signficantly_dysregulated-Unnamed_12
Caption: Dataset S02 (XLSX)  Click here for additional data file
Genes (993): A2M AAGAB AASS ABHD14B ABHD5 ACAD9 ACAT2 ACLY ACO1 ACOT2 ACOX3 ACSL4 ACTG1 ACTN1 ACTR2 ACTR3 ACY1 ACYP1 ACYP2 ADARB1 ADAT2 ADD1 ADD3 ADIRF AGL AGPS AK4 AKR1B1 ALDH1A2 ALDH1B1 ALDH5A1 ALDOC ALG2 ALKBH4 ALPL AMACR ANAPC4 ANK3 ANLN ANP32A ANPEP ANXA10 ANXA3 ANXA6 AP3D1 AP3S1 APBB1 APBB2 APEX1 API5 APOB APOL2 APP APPL2 APTX AQR ARAF ARB2A ARF4 ARF5 ARFGEF2 ARHGAP45 ARHGAP5 ARHGEF10 ARHGEF18 ARHGEF28 ARHGEF7 ARID2 ARID4B ARIH1 ARL14EP ARPC2 ARPC4 ARSA ASAH1 ASCC1 ASCC2 ASCC3 ASF1B ASL ASNS ASPM ASS1 ATG7 ATP5IF1 ATXN10 ATXN7L3B BACC1 BAG1 BAZ2A BCAR3 BCAS3 BCAT1 BCL7A BCR BDH2 BEGAIN BIN3 BIRC6 BLM BLOC1S1 BLVRA BMS1 BPHL BRCC3 BRD7 BRF1 BUB1 C11orf68 C17orf75 C4A CAB39 CACYBP CAD CAP1 CAPN1 CAPN2 CARM1 CARS1 CARS2 CASK CASP1 CASP2 CASP9 CAVIN1 CAVIN3 CBLB CBS CCDC12 CCDC77 CCDC9B CCM2 CCNB2 CCZ1 CD70 CDC20 CDC25C CDC6 CDCA8 CDCP1 CDK11B CDK6 CDKN2A CDKN2C CENPH CENPL CENPM CEP44 CEP83 CHCHD2 CHCHD4 CHML CHMP4A CHP1 CIC CIT CLIC2 CLIC4 CLIP2 CLK1 CLN5 CLU CLYBL CMAS CMBL CNN1 CNNM3 CNOT7 COASY COBL COG1 COG2 COG6 COL1A1 COL5A2 COMMD9 COPB1 COPE COPG2 COQ5 COQ7 CORO1C COTL1 CPM CPOX CPSF2 CPZ CRABP2 CRACD CRELD2 CRIP1 CRLF1 CRMP1 CRTAP CRYZ CSK CSPG4 CSRP2 CTPS2 CTSA CTSC CTSZ CYTH3 DAAM1 DAB2 DAP DAPK3 DCAF6 DCK DCXR DDB2 DDHD2 DDX39A DDX39B DDX47 DGKA DGUOK DHX34 DIAPH3 DIP2B DIS3 DIS3L2 DIXDC1 DLGAP5 DMBT1 DNAAF10 DNAAF5 DNAJC17 DNAJC21 DNAJC25 DNAJC7 DNM1 DNMBP DOCK10 DOCK4 DPF2 DPH1 DPP3 DPP7 DPYD DPYSL3 DRG2 DSP DST DTX3L DTYMK DUT DVL1 DYNC1H1 DYNLL1 DYNLRB1 DYNLT1 ECI2 ECPAS ECSIT EDIL3 EEF1E1 EEFSEC EFHD2 EHD1 EHD4 EHHADH EIF2AK4 EIF4EBP1 EIPR1 ELAC2 ELP2 ELP5 EML1 EML4 ENTPD5 EPB41 EPB41L1 EPDR1 EPHA2 EPHA7 EPN2 ERCC2 ERCC3 ERH ERP29 ESD ETFB EXOC2 EXOC3 EXOC5 EXOC6B EYA3 F3 FAIM FAM117B FAM120B FAM120C FAM133A FAM32A FANCD2 FANCI FAS FBLN1 FBXO28 FBXO3 FBXO7 FBXW11 FDFT1 FGF2 FH FHIP1B FHIT FHL1 FHOD1 FIGNL1 FKBP5 FLII FLNB FLNC FMNL1 FMNL2 FN1 FN3K FOSL1 FOSL2 FOXC2 FRMPD1 FRYL FSCN1 FTH1 FTL FTO FUS FXR2 FZD10 GAA GABPA GAK GALK2 GBA1 GBE1 GBF1 GBP1 GBP2 GCFC2 GCLC GCLM GCN1 GDA GDPGP1 GFPT2 GGCT GGH GGT1 GLA GLB1 GLE1 GLIPR2 GLMN GLRX GLS GM2A GMDS GMEB2 GMPR2 GNB1L GNB2 GNGT1 GNS GOLPH3L GPHN GPN1 GPSM1 GPX1 GPX4 GRAMD1A GSDME GSTZ1 GTF2H4 GTF3C4 GTPBP8 GTSE1 GUK1 GUSB GYG1 HACL1 HAGH HAUS2 HAUS6 HBD HDGFL3 HEBP1 HEMK2 HEXA HEXB HGH1 HIBCH HINT1 HK2 HLA-DRA HLA-DRB1 HLTF HMGA1 HMGCS1 HMGN5 HNMT HNRNPA3 HOOK1 HPD HPDL HPS5 HS1BP3 HSCB HSPA12A HSPA1L HSPH1 HTATIP2 HTATSF1 HTRA1 HTT HUS1 HYI IARS1 IDH1 IDH2 IDI1 IFI16 IFI30 IFRD1 IFRD2 IFT25 IGBP1 IGF2BP1 IGFBP7 IGSF3 IL18 ILF2 INF2 INTS3 INTS9 IPO5 IPO7 IPO9 IQGAP1 IQGAP3 ISG15 ISOC1 ITGA11 ITGA5 ITGB1 ITGB4 ITSN1 IVD JMJD6 JUP KBTBD7 KCTD12 KCTD15 KCTD5 KCTD7 KCTD9 KDM3A KDM5C KHDRBS3 KIF11 KIF13A KIF1A KIF21A KIF23 KIF3B KIF4A KLF13 KLHL13 KMT5A KNTC1 KSR1 KYNU L3HYPDH LAMB1 LANCL1 LAP3 LARP7 LCMT2 LENG1 LGALS1 LIMS1 LPP LRBA LSS LTN1 LUM LXN LYN LYPLA1 MACF1 MACROH2A2 MAN2B1 MANF MAOB MAP1LC3B2 MAP2 MAP2K1 MAP2K6 MAP4K5 MAP7 MAPDA MARCKSL1 MAST2 MAT2B MATR3 MDN1 ME1 MEAK7 MEIS1 MEMO1 METTL1 METTL15 MFF MFN2 MGME1 MGMT MICAL1 MIER1 MIF4GD MKNK1 MLKL MLLT1 MLLT3 MMAB MMACHC MND1 MOCOS MORF4L2 MPDZ MRM1 MRPL18 MRPS31 MRTFA MSI2 MSRA MTCL2 MTFR2 MTG1 MTMR1 MTREX MTUS1 MUC16 MVK MVP MYCBP2 MYDGF MYL9 MYLK MYO10 MYO1B MYO1C MYO5A MYO6 MYPN NAA20 NAA38 NADSYN1 NAT1 NAV1 NAXD NCAPD3 NCAPG2 NDC80 NDUFA7 NDUFAF1 NDUFS5 NEDD4 NEGR1 NEK7 NEK9 NES NEU1 NF2 NFIX NFKB2 NGEF NGRN NIBAN2 NIT2 NMD3 NMI NOL11 NOL6 NOL7 NOL8 NQO2 NR3C1 NR4A1 NRDE2 NSD1 NSD2 NSUN6 NT5C NT5C3A NT5DC1 NUCB2 NUDT15 NUDT16L1 NUDT9 NUP155 NUP35 OARD1 OAS3 OSBPL6 OTUD5 OTULIN P3H2 PACSIN2 PALLD PARD3 PARG PARP12 PARP4 PARVB PC PCK2 PCNT PDCD11 PDCD4 PDCD6 PDE4D PDE6D PDE8B PDIA3 PDK2 PDLIM5 PDP1 PDS5A PEAK1 PEG10 PELP1 PEPD PFKFB3 PFKP PGM1 PGM2L1 PGM3 PHC1 PHC2 PHIP PHKB PIAS1 PIBF1 PIN4 PINX1 PIR PITPNC1 PITX1 PLA2G4B PLAA PLBD2 PLCB4 PLCH1 PLEK2 PLK1 PLPBP PLXND1 PMS1 POLA1 POLE POLG2 POLR1B POLR1E POLR1G POLR2D PPIB PPM1A PPM1D PPME1 PPP1R12B PPP1R18 PPP4R1 PPP6R3 PPT1 PPT2 PQBP1 PRC1 PRCP PRDX4 PREP PRKAB2 PRKAG1 PRMT2IP PROSER1 PRPF38B PRPF8 PRPS1 PRPS2 PRPSAP2 PRR11 PRR22 PRSS23 PRUNE2 PSAP PSMA3 PSMA4 PSMA6 PSMA7 PSMB10 PSMB2 PSMB5 PSMB8 PSMB9 PSMC3IP PSMD10 PSMD3 PSME1 PSPH PSTPIP2 PTER PTGS1 PTK2 PTOV1 PTPRE PTPRF PTPRJ PTRH1 PUM3 PUS7L PWP2 PWWP2A PXK PXN PYCR1 PYM1 PZP QDPR QNG1 RAB11FIP5 RAB3GAP2 RAB3IL1 RABGAP1 RABGAP1L RAD1 RALGAPA1 RALGAPB RBBP7 RBM15B RBM39 RBM41 RBM47 RBMS2 RCN1 RCN2 RDX RGS3 RIF1 RIN1 RMDN1 RMND5A RNASEH2B RNASEL RNASET2 RND3 RNF213 RNMT RPA1 RPL22L1 RPL27A RPP25 RPS14 RPS6KA6 RRAGB RRAS RRBP1 RRM1 RRM2B RRN3 RRP1B RWDD1 RXRA S100A13 S100A2 S100A3 S100P SAMD11 SAMD4B SAMHD1 SAR1A SCLT1 SCLY SDC1 SDF2L1 SEC11C SEC14L1 SEC24C SEC31A SEH1L SELENBP1 SELENOH SEMA3C SERF2 SERPINB1 SERPINB6 SERPINE1 SERPINE2 SERPINH1 SGSH SH3BGRL SH3BP4 SH3GL2 SH3KBP1 SH3PXD2B SHB SHCBP1 SHFL SHTN1 SIAE SIRT1 SLC2A1 SLC38A1 SLC38A2 SLFN5 SMARCC2 SMARCD2 SMC5 SMG1 SMG6 SMN1 SMPDL3A SMTN SMYD3 SNCA SNCG SNRPD2 SNTB2 SNX1 SNX18 SNX29 SORBS2 SORD SP100 SPART SPAST SPATA20 SPATS2 SPATS2L SPC25 SPRYD4 SREK1IP1 SRSF5 SS18L1 STAG1 STAG2 STAMBPL1 STAT1 STAT2 STAT5B STAU2 STC2 STIL STRIP1 STXBP1 STXBP2 SUFU SUGP2 SUV39H2 SVIL SYNPO2 SYTL4 TAGLN TAMM41 TANC2 TANGO6 TANK TBC1D2 TBL1X TBL3 TCAF1 TCEAL1 TCEAL5 TCF25 TDG TDP2 TDRD7 TEAD1 TENT5A TESC TEX10 TFCP2 TFIP11 TFPI TGFB1I1 TGFBI TGM2 THBS1 THOC3 THOC5 THY1 TIMCC TIMP2 TJP1 TK1 TLN1 TMEM160 TMOD1 TMPO TNC TNK1 TOLLIP TOP3B TOPBP1 TPMT TPRG1L TRAF2 TRAF6 TRAPPC10 TRAPPC8 TRAPPC9 TRIM16 TRIM28 TRIM29 TRIM38 TRIM47 TRIP10 TRIP4 TRIT1 TRRAP TSC22D3 TSEN15 TSHZ2 TTC19 TTC3 TTLL12 TUBAL3 TUBGCP3 TWNK TXNDC5 TXNRD2 TYMS TYRO3 TYW3 UBE4B UBR1 UBXN7 UCHL3 UHRF2 UNC13D UNC45A UNK UQCC1 UQCC2 UQCRB UQCRC1 UQCRC2 USP24 USP48 VAC14 VARS2 VASP VAT1L VMA22 VPS11 VPS13A VPS13B VPS18 VPS25 VPS33A VPS36 VPS45 VPS51 VPS52 VPS8 VTA1 VTN WDR11 WDR3 WDR33 WDR5 WDR6 WDR7 WDR82 WIPF1 WRN XPO5 XPO7 XPOT XPR1 XYLB YARS1 YWHAB ZBED1 ZC3H15 ZC3HAV1L ZFP91 ZFYVE1 ZFYVE21 ZMYM3 ZNF346 ZNF644 ZNHIT1 ZW10
